Paper: PMC2367500
Source: Rummagene, which extracts columns of genes from supplementary tables. Genes are given as human symbols even where the study used another organism, and not in the table's order.

Column: 1753-6561-1-S1-S8-S1.doc-0-eQTa
Caption: As seen in Additional file **1**  Additional file 1Comparison of p-values in regression analyses for 31 selected SNP-eQT pairs  Click here for file
Genes (21): CHI3L2, CSTB, CTBP1, CTSH, DDX17, ERAP2, GSTM1, GSTM2, HLA-DRB1, HSD17B12, IL16, IRF5, POMZP3, PPAT, PTPN22, RPS26, RRP7A, SMARCB1, TM7SF3, VAMP8, ZNF85

Column: 1753-6561-1-S1-S8.nxml--eQT
Caption: the 27 gene expressions (there is no probe set in GAW data that matches ICAP-**1**)  Averaged percentile value of 28 eQTsLRAPAA827892PSPHLCPN × 101CSTBRPS26GSTM2HLA-DRB2IRF5HSD17B12GSTM1PPATDDX17CTSHPOMZP3CGI-96CHI3L2VAMP8×10IF3S8TM7SF3IL16TC × 10A1S100A13SMARCB1CTBP1ZNF85PTPN22HLA-DRB1
Genes (22): CHI3L2, CSTB, CTBP1, CTSH, DDX17, ERAP2, GSTM1, GSTM2, HLA-DRB1, HSD17B12, IL16, IRF5, POMZP3, PPAT, PTPN22, RPS26, RRP7A, S100A13, SMARCB1, TM7SF3, VAMP8, ZNF85
